Paper: PMC7697066
Gene lists read by software from the paper's tables and supplementary files (Rummagene). Names were converted to human gene symbols, whatever the organism studied; row order is not kept.

Column: pathogens-09-00934.nxml--Gene_Name
Caption: IBV/PRRSV groups were compared due to lack of data for IBV at 7 dpi (**Table 2**)  The 7-dpi shared gene list across porcine reproductive and respiratory syndrome virus (PRRSV) and influenza B virus (IBV)/PRRSV treatment groupsENSSSCG00000036224CCL5NAAAARG1FCN1JCHAINS100A12ITGA8EPHA7PSMB9SRGNGZMACOTL1ENSSSCG00000032383IFI30S100A6SCDCTSHPSME2GMFGHLA-DRANPC2ENSSSCG00000001456JAMLFABP5ENSSSCG00000036096SPP1HNMTCD53ENSSSCG00000014540ENSSSCG00000023479PLTPTAP1B2MNCAM1ENSSSCG00000001396HPS5TXNDC17TSPAN17RPS18ENSSSCG00000036618ACTB
Genes (23): ACTB, ARG1, B2M, CCL5, CD53, CTSH, FABP5, FCN1, GMFG, HLA-DRA, HNMT, HPS5, IFI30, JAML, NCAM1, NPC2, PLTP, PSME2, RPS18, S100A6, SRGN, TSPAN17, TXNDC17
